Paper: PMC4531430
Gene lists read by software from the paper's tables and supplementary files (Rummagene). Names were converted to human gene symbols, whatever the organism studied; row order is not kept.

Column: 12967_2015_609_MOESM2_ESM.xls-2-gene
Genes (463): A1CF, ABCA5, ABCA9, ABHD3, ABLIM3, ACSL4, ACTR6, ADAMTS6, ADCY10, ADPRM, AFP, AGAP5, AGAP6, AGR2, AK9, AKAP19, AKR1D1, ALAD, ALDOC, ALG10B, ALPL, AMDHD1, AMPD3, ANGPTL4, ANKRD49, ANO1, ANXA3, ANXA4, ARG1, ARG2, ARGLU1, ARHGEF16, ARHGEF25, ARMCX3, ATOSA, ATP2B2, ATP6V1B1, B3GNT5, BAIAP2L2, BBIP1, BCAS1, BCL6, BEX1, BMF, BOP1, C14orf132, C1D, C1R, C1S, C3, C4orf33, CA9, CAD, CALCOCO1, CAMK1, CAV1, CAV2, CCDC198, CCDC80, CCDC92, CD24, CD58, CDH12, CDK14, CFAP251, CFAP44, CFI, CHP2, CITED2, CLDN4, CLDN5, CLHC1, CLIP3, CLK1, CNTD1, CNTNAP1, COL6A2, CPM, CREB3L3, CRLS1, CRYGS, CSAD, CSRP1, CSRP2, CTSZ, CUTC, CUX2, CXCL12, CXCL8, CYFIP2, CYGB, CYP27C1, CYP3A7, CYP4V2, CYTH1, DAPK1, DENND10, DEPP1, DHCR7, DNAH11, DNAJC28, DPYD, DSE, DTNA, DUS3L, DUSP1, DUSP10, EEF1A2, EEF2KMT, EFEMP1, EFNA1, EGFL8, EGLN3, EID3, ELOVL2, ELOVL7, EML6, ENPP1, EPHA1, EPO, ESYT3, ETAA1, ETFRF1, ETV4, FADS2, FAM13B, FAM229B, FAM43A, FAM76A, FASN, FBXO8, FBXW9, FDFT1, FGF11, FGF12, FHOD3, FLVCR2, FSCN1, FXYD3, FYB2, FZD4, G0S2, GABARAPL1, GC, GCNT4, GFRA3, GHR, GJC2, GPR183, GPX2, GRAMD2B, GRIK4, GSAP, GSDMB, GSDME, H1-4, HABP2, HAVCR1, HCAR2, HES6, HGH1, HHLA2, HIF3A, HLF, HMGCR, HMGCS1, HMGCS2, HPD, HSPB8, HTR2B, HTRA4, HYAL1, ID1, ID2, ID4, IFI6, IFIT2, IFTAP, IGF2, IGFBP1, IGFBP3, IKBIP, IL1R1, INHA, INHBB, INSIG2, IRAK4, ITGA2, ITGB3BP, ITPKA, JAK2, KBTBD11, KCNAB2, KCNF1, KCNJ5, KCNT2, KIF5C, KISS1R, KLF6, KLHDC2, KMO, KNG1, L3HYPDH, L3MBTL1, LAMC2, LAMC3, LARP6, LAS1L, LFNG, LGALS1, LGALS14, LGI4, LIG4, LIPC, LOX, LOXL4, LPIN2, LRAT, LRRC37A3, LRRC49, LY6E, MAMDC4, MAP3K6, MAP3K8, MBD4, MBL2, MCAM, MCC, MCM7, MCOLN3, MEP1A, MIPOL1, MKKS, MMD, MOXD1, MPZL2, MST1, MTERF2, MTSS1, MUC13, MVD, MYBBP1A, MYH3, MYLK3, NAALADL1, NAP1L5, NAPB, NAPRT, NAT1, NAV2, NAV3, NCR3LG1, NDRG1, NEIL2, NKAIN1, NKD2, NLE1, NLRP8, NOL6, NOP16, NOX4, NPC1L1, NQO1, NR1H4, NTN1, NTN4, NUAK1, NYNRIN, OAS1, ODC1, ORMDL3, OVGP1, P3H2, PABPC1L, PANX2, PAQR6, PCDH17, PCDHB16, PCMTD2, PDCD11, PDE4C, PDE5A, PDGFRA, PDZK1, PEX2, PFAS, PFDN4, PGAM5, PHKA2, PHLDB2, PID1, PIEZO2, PIK3IP1, PITX1, PJVK, PKLR, PLA1A, PLA2G4C, PLCXD3, PLEKHB1, PLIN2, PLOD2, PLSCR4, PMFBP1, POLR1E, POLR3D, POP1, POPDC1, PPARGC1A, PPFIBP2, PPP1R1C, PRG2, PRICKLE2, PRKAB2, PRLR, PRODH, PRR7, PTHLH, PTP4A3, PTPRH, PTPRM, PUS1, RALB, RALGPS1, RARB, RASL11A, RASSF5, RBM43, RECQL4, RGL4, RHOB, RIN1, RNF217, RNF7, ROBO2, RRP12, RRP9, RTN4R, RWDD2A, RWDD3, S100A11, SCN2A, SCRIB, SECTM1, SELENBP1, SEMA3F, SEMA7A, SEPHS2, SERPINA5, SERPINF1, SERPING1, SFN, SH2D5, SLC1A3, SLC22A15, SLC22A23, SLC25A47, SLC2A12, SLC2A2, SLC30A10, SLC39A4, SLC43A2, SLC5A11, SLC6A12, SLC6A14, SLC6A20, SLC7A5, SLCO4A1, SMAD7, SMIM24, SNAP25, SOCS2, SORL1, SP8, SPACA6, SPDYE1, SPTBN2, SQLE, SREBF2, SSTR5, ST3GAL6, ST6GAL1, STARD8, STBD1, STK33, SUSD1, SYBU, SYNE3, SYNE4, TANC2, TCIM, TCOF1, TCP11L2, TEDC1, TF, TFF3, TGFB2, TGFBI, THAP6, THBS1, THBS4, THSD4, TIAM2, TINAGL1, TKT, TM2D3, TM4SF4, TMEM263, TMEM51, TMEM82, TMEM97, TNFAIP3, TNFSF4, TNNT1, TNS1, TONSL, TOR4A, TP53INP1, TPM1, TPRKB, TRAPPC9, TRIM15, TRIM31, TRIM58, TTC39C, TXNDC9, UBD, UGT1A1, UGT1A6, UGT2B10, UNC80, USP49, VAV3, VEPH1, VN1R2, WDR5B, WDR72, WDSUB1, WSB2, XRCC3, YAF2, ZBED11, ZBTB18, ZCCHC9, ZDHHC13, ZDHHC2, ZIC4, ZNF124, ZNF140, ZNF189, ZNF212, ZNF277, ZNF287, ZNF302, ZNF331, ZNF334, ZNF354C, ZNF432, ZNF614, ZNF649, ZNF69, ZNF75D, ZNF814
